Gene lists read by software from the paper's tables and supplementary files (Rummagene). Names were converted to human gene symbols, whatever the organism studied; row order is not kept.

Genes (11): RPS25, RPS27, RPS23, RPS26, RPS28, RPS24, RPS29, RPS21, RPS19, RPS18, RPS20
Column: SC-014-D3SC01387A-s001.pdf-0-S17

Paper: PMC10266456
